Paper: PMC9500806
Gene lists read by software from the paper's tables and supplementary files (Rummagene). Names were converted to human gene symbols, whatever the organism studied; row order is not kept.

Column: materials-15-06306.nxml--No
Caption: The parameters of the CFST specimens are shown in **Table 3**  Parameters of the CFST specimensGP1GP2GP3GP4GP5GP6GP7GP8GP9
Genes (6): CD36, GP2, GP5, GP6, GP9, GTPBP1
